Paper: PMC7566602 (part 1 of 2)
Gene lists read by software from the paper's tables and supplementary files (Rummagene). Names were converted to human gene symbols, whatever the organism studied; row order is not kept.

Column: 41598_2020_74540_MOESM6_ESM.xlsx-ES_Exon_skipping-Supplementary_Table_S5_List_of_associations_between_expression_of_splicing_factor_and_PSI_of_AS_exons_ES
Caption: SNRNP25 associating with 149, 139, 138, 124, and 119 AS exons, respectively (Supplementary Table **S5**)  Supplementary Table S5
Genes (195): AQR, ARL6IP4, BARD1, C1QBP, CCAR1, CDC5L, CELF1, CELF2, CELF6, CIRSR, CLK1, CLN5, CLNS1A, CPSF2, CPSF3, CPSF7, CSTF1, CSTF2, CSTF3, DBR1, DDX1, DDX20, DDX23, DDX46, DEK, DHX15, DHX32, DHX35, DHX38, DHX8, DHX9, DNAJC8, EFTUD2, EIF4A3, ESS2, FRG1, FUS, GEMIN4, GEMIN5, GEMIN6, GEMIN8, HNRNPA1, HNRNPA2B1, HNRNPD, HNRNPF, HNRNPH1, HNRNPH3, HNRNPK, HNRNPL, HNRNPM, HNRNPR, HNRNPU, HNRNPUL1, ISY1, IVNS1ABP, KHDRBS3, KHSRP, KYAT3, LGALS3, LSM1, LSM10, LSM11, LSM3, LSM4, LSM5, LSM7, LUC7L, MAGOH, MAGOHB, MELK, MTREX, NCBP1, NCBP2, NONO, PABPN1, PAPOLA, PCBP2, PCF11, PHF5A, PLRG1, PNN, POLR2B, POLR2C, POLR2D, POLR2E, POLR2F, POLR2G, POLR2H, POLR2I, POLR2J, PPAN, PPIG, PPIH, PPIL1, PPIL3, PPM1G, PPP1R8, PPP4R2, PPWD1, PRMT7, PRP4K, PRPF18, PRPF19, PRPF38A, PRPF38B, PRPF39, PRPF40A, PRPF40B, PRPF6, PRPF8, PSIP1, PTBP1, PTBP2, PUF60, QKI, RBM17, RBM23, RBM25, RBM28, RBM4, RBM4B, RBM5, RBM8A, RNPS1, RSRC1, SART1, SART3, SF1, SF3A3, SF3B1, SF3B2, SF3B3, SF3B6, SFPQ, SLU7, SMNDC1, SNRNP200, SNRNP25, SNRNP27, SNRNP40, SNRNP48, SNRPA, SNRPA1, SNRPB, SNRPB2, SNRPC, SNRPD1, SNRPD3, SNRPF, SNRPN, SNU13, SNUPN, SNW1, SON, SRPK1, SRPK2, SRRM1, SRRM2, STRAP, SYF2, SYNCRIP, TARDBP, TCERG1, TFIP11, TGS1, THOC1, TNPO3, TRA2A, TRA2B, TRPT1, TSEN2, TTF2, TXNL4A, TXNL4B, U2AF1, U2AF1L4, U2AF2, UPF1, UPF2, UPF3A, UPF3B, USP39, VIRMA, WAC, WBP11, WBP4, WDR25, WDR77, WTAP, XAB2, YBX1, ZCCHC8, ZMAT5, ZRANB2, ZRSR2

Column: 41598_2020_74540_MOESM6_ESM.xlsx-ES_Exon_skipping-Unnamed_3
Caption: SNRNP25 associating with 149, 139, 138, 124, and 119 AS exons, respectively (Supplementary Table **S5**)  Supplementary Table S5
Genes (409): AAMDC, ABCB9, ABI1, ACAN, ACIN1, ACOT9, ACP1, ACTN1, ADAMTS2, ADARB1, ADIRF, AEBP1, AGO4, AKT1, ANAPC11, ANKLE2, ANKRD36C, ANKRD9, ANXA2, APBB2, APCDD1L, ARHGAP12, ARHGEF10L, ARHGEF7, ARIH2, ARMC10, ARPC1B, ASXL1, ATF2, ATG9A, ATP5F1C, ATPAF2, BAIAP2, BCAR1, BCLAF1, BPTF, BRIP1, BTF3L4, BTN2A1, BTRC, C19orf12, C20orf96, CA11, CACNA1C, CAMKK2, CASK, CAST, CCDC28B, CCDC85C, CCDC92, CCND3, CCNL2, CCSER2, CD44, CDC25B, CDC42BPB, CDK10, CDK16, CEMIP, CEP63, CERT1, CFAP119, CHID1, CIAO2A, CLSTN1, COA1, COL16A1, COL6A3, COQ4, CPNE1, CRYL1, CTBS, DAG1, DAP3, DCAF10, DCAF16, DCAF6, DCTD, DDX11, DEF8, DENND2A, DENND5A, DHRS4, DIS3, DNAJB6, DNALI1, DNM1, DPCD, DRAM2, DUS3L, DYRK2, ECHDC2, ECT2, EDEM2, EFEMP2, EFHD2, EHBP1, EHMT1, EIF4A2, EPB41L2, EPS15L1, ERC1, EVI5, EVI5L, EXOG, EXOSC9, FAHD2A, FAM13B, FAM20A, FAM228B, FBLN2, FIGNL1, FIP1L1, FKRP, FNIP2, GALE, GALNT10, GALNT11, GAS6, GGA1, GLT8D1, GOLGA2, GOLT1B, GPR153, GUCD1, HBP1, HDAC7, HDLBP, HERPUD2, HM13, HMGN1, HNRNPDL, HNRNPUL2, HP1BP3, HPS1, HROB, HSCB, HSD17B14, IKBKB, IL17RC, IMPDH1, INPP5K, IP6K2, IRAG1, IRF3, ISOC2, ISYNA1, JADE2, KAT5, KCTD9, KDM1B, KIAA1191, KIF21A, KLC1, KLHL8, KTN1, LARP4, LETMD1, LRR1, LY6E, LYRM1, LYRM9, MACF1, MAGI1, MAP2, MAPK9, MAPKAPK5, MATCAP1, MATR3, MBD1, MBNL1, MDM4, MED16, MEIS2, METTL26, METTL6, MFF, MFSD12, MFSD8, MICAL3, MKNK2, MLLT10, MMS22L, MOSPD1, MRPL30, MRPL33, MRPL55, MRRF, MSRB3, MTCL1, MXRA8, MYL6, MYO18A, MYO1B, MYOCD, NABP1, NADSYN1, NAP1L1, NAT1, NAV2, NCOR1, NDE1, NEDD4L, NFASC, NGLY1, NLRX1, NPIPA1, NQO2, NREP, NSFL1C, NUDT2, OARD1, OGT, OS9, OSBPL6, OSBPL9, P4HTM, PABPC4, PACRGL, PALM2AKAP2, PARP6, PCED1A, PCGF3, PCMTD1, PCNX2, PCSK7, PDLIM2, PDXDC1, PDXK, PFKFB4, PGAP1, PHF3, PICALM, PKD1, PKIG, PLAG1, PLEKHA1, PLEKHM2, PLSCR1, PODN, POLD1, POP4, POSTN, PPFIBP1, PPM1A, PPM1M, PPP4R3B, PRKAR1A, PRMT2, PRRX1, PSEN1, PTGES3L-AARSD1, PTGS1, PTK2B, PTPMT1, PTPRS, PYCR1, R3HDM1, RABGAP1L, RAD52, RAI14, RALY, RAN, RAP1B, RAPGEF6, RBM39, RBM5, RCC1, REPIN1, RERE, REXO2, RIC8B, RIMKLB, RIPOR1, RLIG1, RNF170, RNF207, RPS24, RWDD4, S100A4, SCMH1, SDR39U1, SETD5, SETMAR, SF1, SFXN2, SGCE, SIRT2, SLC22A15, SLC25A14, SLC25A17, SLC25A29, SLC30A6, SLC36A1, SLC38A4, SLC39A13, SLC3A2, SLC50A1, SLC8A1, SLC9A5, SMG7, SMIM7, SNRNP70, SNRPA1, SNX14, SNX16, SPATS2L, SPEG, SPOP, SPRED3, SREBF1, SRP9, SRSF11, SS18, ST3GAL2, STAT6, STEAP1B, STRADA, STX16, SUB1, SUN1, TACC1, TAF1D, TARBP1, TASOR2, TATDN2, TBL1X, TBX3, TCEA3, TCERG1, TEAD2, TERF1, TEX30, THAP6, THYN1, TIA1, TKFC, TMBIM1, TMCO4, TMEM116, TMEM131L, TMEM175, TMEM192, TMEM218, TMEM259, TMX2, TNC, TNIK, TOM1L1, TOX2, TP53I11, TPM1, TPP2, TRIM16, TRIM32, TRIP12, TRMU, TRNT1, TRPC1, TRPM4, TRPV2, TSC2, TTC7A, TTC7B, TUBD1, UBE2D3, UBE2I, UBE3A, UBL7, UBOX5, UMAD1, UNKL, UPF3A, USF2, USP21, USP28, USP33, USP45, USP53, VPS29, VRK3, WAC, WARS1, WASF1, WASHC3, XAF1, XPO1, XRRA1, ZC3H11A, ZC3H14, ZC3H18, ZFY, ZNF10, ZNF121, ZNF180, ZNF207, ZNF263, ZNF317, ZNF438, ZNF445, ZNF502, ZNF618, ZNF638, ZNF678, ZNF765, ZNF772, ZNF92, ZNHIT1, ZRANB2

Column: 41598_2020_74540_MOESM6_ESM.xlsx-A3SS_Alternative_3_splice_site-Supplementary_Table_S5_List_of_associations_between_expression_of_splicing_factor_and_PSI_of_AS_exons_A3SS
Caption: SNRNP25 associating with 149, 139, 138, 124, and 119 AS exons, respectively (Supplementary Table **S5**)  Supplementary Table S5
Genes (132): AQR, BARD1, C1QBP, CCAR1, CDC5L, CELF1, CELF6, CIRSR, CLK1, CLN5, CPSF3, CPSF7, CSTF1, CSTF2, DBR1, DDX20, DDX46, DEK, DHX38, DHX8, DHX9, DNAJC8, EFTUD2, EIF4A3, FRG1, FUS, GEMIN4, GEMIN5, HNRNPA1, HNRNPA2B1, HNRNPD, HNRNPH1, HNRNPH3, HNRNPK, HNRNPL, HNRNPM, HNRNPR, HNRNPU, HNRNPUL1, KHDRBS3, KHSRP, KYAT3, LGALS3, LSM11, LSM3, LSM4, LSM5, MAGOHB, MELK, MTREX, NCBP1, NONO, PABPN1, PAPOLA, PCBP2, PNN, POLR2C, POLR2D, POLR2E, POLR2F, POLR2I, PPIH, PPIL1, PPM1G, PPP1R8, PPP4R2, PRPF18, PRPF19, PRPF38A, PRPF40A, PRPF8, PSIP1, PTBP1, PTBP2, PUF60, RBM17, RBM25, RBM28, RBM4B, RBM5, RBM8A, RNPS1, SF1, SF3A3, SF3B2, SF3B3, SF3B6, SFPQ, SNRNP200, SNRNP25, SNRNP27, SNRNP40, SNRNP48, SNRPA, SNRPB, SNRPB2, SNRPC, SNRPD1, SNRPD3, SNRPF, SNRPN, SNU13, SNUPN, SNW1, SON, SRPK1, SRRM1, STRAP, SYF2, SYNCRIP, TARDBP, TCERG1, THOC1, TNPO3, TRA2A, TRA2B, TRPT1, TTF2, TXNL4A, U2AF1, U2AF2, UPF3A, UPF3B, USP39, VIRMA, WAC, WBP11, WDR25, WDR77, WTAP, YBX1, ZRSR2

Column: 41598_2020_74540_MOESM6_ESM.xlsx-A3SS_Alternative_3_splice_site-Unnamed_3
Caption: SNRNP25 associating with 149, 139, 138, 124, and 119 AS exons, respectively (Supplementary Table **S5**)  Supplementary Table S5
Genes (49): APRT, BRD1, BSDC1, CCNL2, CENPE, CHTF18, CIT, COMMD3, DCLK2, DCUN1D2, DDIT3, DDX11, DDX39A, ECI2, EIF4A1, EMC9, EXOC7, FCSK, GORASP1, INCA1, ISYNA1, ITGB1BP1, KIRREL1, MECOM, MKNK2, MORF4L2, NAALADL1, NAGPA, NBPF3, NR1H3, PHF6, PHKG2, PLD3, PRR5, REX1BD, SCRN2, SEC16A, SLC2A11, SLC35B1, SLC38A6, ST6GALNAC4, SUPT20H, TAF1D, TIAL1, TRIQK, U2AF1L4, WDTC1, WSB1, ZDHHC13

Column: 41598_2020_74540_MOESM6_ESM.xlsx-A5SS_Alternative_5_splice_site-Supplementary_Table_S5_List_of_associations_between_expression_of_splicing_factor_and_PSI_of_AS_exons_A5SS
Caption: SNRNP25 associating with 149, 139, 138, 124, and 119 AS exons, respectively (Supplementary Table **S5**)  Supplementary Table S5
Genes (137): AQR, BARD1, C1QBP, CCAR1, CDC5L, CELF1, CELF2, CELF6, CIRSR, CLK1, CLN5, CPSF3, CPSF7, CSTF1, CSTF2, DBR1, DDX20, DDX46, DEK, DHX35, DHX38, DHX9, DNAJC8, EFTUD2, EIF4A3, FRG1, FUS, GEMIN4, GEMIN5, GEMIN6, GEMIN8, HNRNPA1, HNRNPA2B1, HNRNPD, HNRNPH1, HNRNPH3, HNRNPK, HNRNPL, HNRNPM, HNRNPR, HNRNPU, HNRNPUL1, KHDRBS3, KHSRP, KYAT3, LGALS3, LSM10, LSM11, LSM3, LSM4, LSM5, MAGOHB, MELK, MTREX, NCBP1, NONO, PAPOLA, PCF11, PHF5A, PNN, POLR2C, POLR2D, POLR2E, POLR2F, POLR2I, PPAN, PPIG, PPIH, PPIL1, PPM1G, PPP1R8, PPP4R2, PRPF18, PRPF19, PRPF38A, PRPF38B, PRPF40A, PRPF8, PTBP1, PTBP2, PUF60, RBM17, RBM25, RBM28, RBM5, RNPS1, SART3, SCNM1, SF1, SF3A3, SF3B2, SF3B3, SFPQ, SLU7, SNRNP200, SNRNP25, SNRNP27, SNRNP40, SNRNP48, SNRPA, SNRPB, SNRPB2, SNRPC, SNRPD1, SNRPD2, SNRPD3, SNRPF, SNRPN, SNU13, SNUPN, SON, SRPK1, SRRM1, STRAP, SYF2, SYNCRIP, TARDBP, TCERG1, TFIP11, THOC1, TNPO3, TRA2A, TRA2B, TSEN2, TXNL4A, U2AF1, U2AF1L4, U2AF2, UBL5, UPF3B, USP39, WBP11, WDR25, WDR77, YBX1, ZMAT5, ZRSR2

Column: 41598_2020_74540_MOESM6_ESM.xlsx-A5SS_Alternative_5_splice_site-Unnamed_3
Caption: SNRNP25 associating with 149, 139, 138, 124, and 119 AS exons, respectively (Supplementary Table **S5**)  Supplementary Table S5
Genes (42): ABHD17A, ACAA1, ALDH16A1, ALMS1, ANXA2, AP4M1, BDH2, BRF1, CDK11A, CENPK, COL16A1, CYREN, DGLUCY, DPP7, EEF1D, ERI2, FNTA, GATD1, HMGN1, HMGN3, HNRNPC, LMF1, MTX1, NABP1, NEK11, NFS1, NOP56, P4HA2, PARK7, PFKM, SERHL2, SH2B1, SMARCC2, SUN2, TMEM150A, TMEM175, TPM1, TTC31, UBE2J2, UGGT1, WDR4, ZNF652

Column: 41598_2020_74540_MOESM6_ESM.xlsx-IR_Intron_retention-Supplementary_Table_S5_List_of_associations_between_expression_of_splicing_factor_and_PSI_of_AS_exons_IR
Caption: SNRNP25 associating with 149, 139, 138, 124, and 119 AS exons, respectively (Supplementary Table **S5**)  Supplementary Table S5
Genes (151): AQR, BARD1, C1QBP, CCAR1, CDC40, CDC5L, CELF1, CELF2, CELF6, CIRSR, CLK1, CLN5, CLNS1A, CPSF3, CPSF7, CSTF1, CSTF2, DDX20, DDX23, DDX42, DDX46, DEK, DHX15, DHX32, DHX38, DHX8, DHX9, DNAJC8, EFTUD2, EIF4A3, FRG1, FUS, GEMIN4, GEMIN5, GEMIN6, GEMIN7, GEMIN8, HNRNPA1, HNRNPA2B1, HNRNPD, HNRNPH1, HNRNPH3, HNRNPK, HNRNPL, HNRNPM, HNRNPR, HNRNPU, HNRNPUL1, KHDRBS3, KHSRP, KYAT3, LGALS3, LSM11, LSM3, LSM4, LSM5, MAGOH, MAGOHB, MELK, MTREX, NCBP1, NONO, PAPOLA, PCBP2, PHF5A, PLRG1, PNN, POLR2C, POLR2D, POLR2F, POLR2H, POLR2I, POLR2J, PPAN, PPIH, PPIL1, PPM1G, PPP1R8, PPP4R2, PRPF18, PRPF19, PRPF38A, PRPF38B, PRPF40B, PRPF8, PTBP1, PTBP2, PUF60, QKI, RBM17, RBM25, RBM28, RBM4B, RBM5, RBM8A, RNPS1, RSRC1, SF1, SF3A3, SF3B2, SF3B3, SF3B6, SFPQ, SLU7, SNRNP200, SNRNP25, SNRNP27, SNRNP40, SNRNP48, SNRPA, SNRPA1, SNRPB, SNRPC, SNRPD1, SNRPD2, SNRPD3, SNRPF, SNU13, SNUPN, SNW1, SON, SRPK1, SRRM1, STRAP, SYF2, SYNCRIP, TARDBP, TCERG1, TFIP11, THOC1, TNPO3, TRA2A, TRA2B, TSEN2, TTF2, TXNL4A, TXNL4B, U2AF1, U2AF1L4, U2AF2, UPF3B, USP39, VIRMA, WAC, WBP11, WBP4, WDR25, WDR77, YBX1, ZMAT5, ZRSR2

Column: 41598_2020_74540_MOESM6_ESM.xlsx-IR_Intron_retention-Unnamed_3
Caption: SNRNP25 associating with 149, 139, 138, 124, and 119 AS exons, respectively (Supplementary Table **S5**)  Supplementary Table S5
Genes (71): ABHD17A, ACAA1, ADGRD1, ADHFE1, AP1G2, ARMC10, ATXN2L, ATXN7L2, BAX, BDH2, BICD2, BTBD19, C9orf72, CCDC14, CCNK, CDC42SE1, CDK5RAP3, CFAP410, CIRBP, CPNE1, CYB5R2, CYP4V2, DDIT3, DDX39A, DMKN, DUS1L, ELOB, GALT, HNRNPH1, IDH3A, IFFO1, KIF18B, LIMS2, MATR3, MIF4GD, MYO7B, NFATC4, NFKBID, NMRAL1, NOL12, NPHP4, NUP62, NXF1, ORMDL1, PCNX2, PFDN5, PILRB, POMZP3, PPP2R3B, PPP4C, PSRC1, PTPRS, QTRT1, RACK1, RBM39, RBM5, RNF214, RNF44, RPL10A, RPL3, SHISA5, SIRT7, SOD2, SREBF1, SRRM1, SUN2, TMEM91, U2AF1L4, ULK3, VPS28, ZNF160

Column: 41598_2020_74540_MOESM4_ESM.xlsx-cluster1-Supplementary_Table_S3_List_of_AS_exons_of_each_sub-cluster_by_k-means_clustering_Cluster_1
Caption: addition, we obtained seven sub-clusters through k-means grouping. Seven sub-clusters were identified (Supplementary Fig. **S3**)  Supplementary Table S3
Genes (955): AAK1, AASDH, ABCA1, ABCA5, ABCA7, ABCB9, ABCC4, ABCD4, ABI3BP, ACAA1, ACAD10, ACAD11, ACADVL, ACAN, ACOT9, ACOX3, ACSF3, ACVR1, ADA, ADAM23, ADAM32, ADAMTS2, ADCK1, ADCY4, ADCY6, ADGRD1, ADHFE1, ADIRF, ADSS1, AEBP1, AFDN, AFMID, AGAP3, AGO4, AHRR, AIRIM, AKAP11, AKT1, ALDH16A1, ALKBH2, ALKBH6, ALS2CL, AMBRA1, AMPD3, AMPH, AMT, AMZ1, ANKAR, ANKDD1A, ANKRD10, ANKRD13A, ANKRD36, ANKRD9, ANKS3, ANXA1, ANXA2, AP1G2, AP4B1, APBB1, APBB2, APOL3, APRT, ARFGAP2, ARFGEF2, ARHGAP12, ARHGAP22, ARHGEF10L, ARHGEF40, ARHGEF7, ARIH2, ARMC10, ASB9, ASCC1, ASPHD1, ASXL1, ATAD2B, ATF2, ATG7, ATP13A2, ATP2C1, ATP5MC1, ATPAF2, ATRIP, ATXN2L, ATXN3, BABAM1, BANP, BAP1, BAZ2B, BBS9, BCAR1, BCL2L2, BCLAF1, BCS1L, BEST1, BMAL1, BMAL2, BNC2, BOC, BPTF, BRD1, BRD8, BRF1, BRIP1, BRPF3, BTF3L4, BTN2A1, BTN2A2, BTRC, C14orf93, C17orf75, C1D, C20orf96, C2CD3, CACNA1C, CAMK2G, CAMKK2, CARF, CCDC112, CCDC138, CCDC150, CCDC28B, CCDC57, CCDC66, CCDC85C, CCDC91, CCDC92, CCND3, CCNK, CCNL2, CCSER2, CD44, CDC14B, CDC25B, CDH11, CDHR3, CDK10, CDK5, CDK5RAP1, CDK5RAP3, CENPK, CENPT, CEP135, CEP164, CEP250, CEP44, CEP63, CEP76, CEP83, CFAP119, CFAP298, CFAP410, CGREF1, CHD3, CHID1, CHTF8, CIAO2A, CIDEB, CIT, CLHC1, CLSTN1, CNDP2, CNOT1, CNOT6, CNOT7, CNTRL, COA8, COL16A1, COL6A3, COMMD3, COP1, COPS6, COPS8, COQ4, CORIN, CPEB3, CPNE1, CPSF7, CREM, CRYL1, CS, CTBS, CWC25, CYB5R2, CYREN, D2HGDH, DAG1, DAP3, DBF4B, DCAF10, DCAF16, DCAF17, DCAF8, DCLRE1C, DDHD1, DDX11, DDX39A, DDX41, DECR2, DEDD2, DEF8, DENND10, DENND2A, DENND2B, DENND4B, DENND5A, DFFB, DGKA, DGKZ, DGUOK, DHRS4, DHRSX, DHX33, DIP2A, DIS3, DISC1, DLG4, DMAC2L, DMTF1, DNAH10, DNAH14, DNAI4, DNAJB6, DNAJC11, DNAJC16, DNAJC22, DNALI1, DNHD1, DNM1, DOCK9, DPAGT1, DPCD, DPH5, DPP7, DPY19L2, DPY19L3, DPY19L4, DRAM2, DRC12, DRC8, DRG2, DTNBP1, DUS1L, DUS3L, DUS4L, ECHDC2, ECI2, ECM2, EDEM2, EEF1D, EFCAB14, EFCAB6, EFEMP1, EFEMP2, EFHD2, EHMT1, EIF2A, EIF4A1, ELOB, ELOVL1, EML5, ENDOV, ENOSF1, ENTPD6, EPB41L2, EPB41L5, EPM2A, EPN2, EPS15L1, ERBIN, ERC1, ERI2, EVA1C, EVI5, EVI5L, EXOSC2, EXTL1, EZH1, FAHD1, FAHD2A, FAM114A2, FAM135A, FAM13B, FAM149B1, FAM185A, FAM193B, FAM228B, FAM24B, FANCA, FANCM, FAXC, FBLN2, FBLN7, FBXL20, FBXO38, FBXO4, FCSK, FER, FEZ2, FGGY, FIGN, FIGNL1, FKRP, FLI1, FMO4, FNBP1, FOXRED1, FRAS1, FRMD8, FUS, FXR1, G6PC3, GABARAPL1, GALE, GALK2, GALNT6, GALT, GANC, GAS6, GATD1, GBP2, GDAP1, GGA1, GIGYF2, GK5, GLI4, GLS, GLYCTK, GMPR2, GOLGA2, GORASP1, GPAT2, GPATCH4, GPER1, GPR137, GPR153, GPRASP3, GPS2, GSDMB, GSE1, GSTO2, GSTP1, GTF3C1, HDLBP, HEATR6, HEG1, HERPUD2, HLCS, HM13, HMGN1, HNRNPUL2, HPS1, HROB, HSCB, HSD17B14, HSD17B6, ICE2, IDNK, IDUA, IFI44, IFT140, IFT22, IFT27, IFT88, IKBKB, IL15RA, IL17RB, IL17RC, IL32, IL7, INCA1, INO80E, INSR, INTS6, INTU, IQCE, IQGAP3, IRAG1, IRAK1BP1, IRF3, IRF7, ISCU, ISOC2, ISYNA1, ITGA3, ITGA5, ITGA7, ITGB1BP1, ITGB3BP, IZUMO4, JADE2, JARID2, KAT6B, KATNAL2, KCNT2, KCTD17, KCTD9, KDM1B, KHDC4, KIAA1191, KIF16B, KIF18B, KIF21A, KIF23, KIF27, KIN, KLHDC4, KLHL2, KLHL8, KRIT1, LAMB3, LCOR, LETM2, LETMD1, LGALS9, LHPP, LIAS, LIMS2, LIN7B, LIPE, LPP, LRP8, LRRC56, LRRC75B, LTBP4, LYPD6B, LZTFL1, M6PR, MAGI2, MAN2B1, MAP2, MAP3K12, MAP4K2, MAP4K4, MAPKAPK5, MATR3, MBD1, MBD5, MCM9, MDH1B, MDM4, MECOM, MED16, MEIS2, MESD, METTL26, METTL6, METTL8, MFF, MFSD8, MGA, MGAT4B, MGST1, MIB2, MICAL2, MICAL3, MICALL2, MIF4GD, MINDY1, MLLT10, MLLT6, MMP11, MMP19, MMS22L, MNMIP1, MOSPD1, MOV10L1, MRE11, MRNIP, MRPL10, MRPL43, MRPL55, MRPL9, MRRF, MTHFSD, MTMR2, MTMR3, MTUS1, MTX1, MUTYH, MXRA8, MYD88, MYL6, MYLK, MYO18A, MYO9A, MYSM1, NAA16, NAA60, NAAA, NAALADL1, NAB1, NAB2, NABP1, NAE1, NAGK, NAP1L1, NAPB, NARS2, NAV2, NAXD, NBEAL1, NBEAL2, NCOA7, NDEL1, NEDD4, NEIL2, NEK11, NFASC, NFATC4, NFKB1, NFYA, NGLY1, NID2, NIPA2, NLRC5, NLRX1, NMRK1, NOD1, NOX4, NPIPA1, NQO2, NR1H2, NR1H3, NR2C2AP, NREP, NRSN2, NSD2, NSRP1, NSUN2, NT5C2, NUP54, NUP62, OARD1, OAZ3, OBSCN, ODF2L, OFD1, OGG1, OGT, ORMDL1, OSBPL1A, OSBPL6, OSBPL9, OSGEPL1, P4HB, P4HTM, PABPC1L, PABPC4, PACRGL, PAOX, PCED1A, PCK2, PCNX2, PDLIM2, PDXDC1, PEAK1, PFDN5, PFKM, PGAP1, PGAP2, PGS1, PHKA2, PHLDB1, PHPT1, PHRF1, PHYHD1, PHYKPL, PIDD1, PIKFYVE, PILRB, PKD1, PLAGL1, PLCD4, PLCE1, PLD3, PLEKHA1, PLEKHM2, PLEKHN1, PLPP4, PLSCR1, PNPLA4, PODNL1, POLM, POLR2G, POP4, POU6F1, PPFIA1, PPM1M, PPM1N, PPOX, PPP1R12A, PPP1R12B, PPP4C, PPP6R2, PRIMPOL, PRKAG1, PRMT2, PRP4K, PRPF39, PRRT3, PRXL2C, PSD4, PSG1, PSG9, PSMD6, PSPH, PSRC1, PTER, PTGES3L-AARSD1, PTGR2, PTOV1, PTPMT1, PTPN23, PTPRS, PXN, PYCR1, QPCTL, RAB34, RABEPK, RABGGTB, RACK1, RAD50, RAD51D, RAD52, RALGPS1, RALY, RAPGEF1, RAPH1, RASA4, RBM23, RBM5, RBMXL1, RCC1, RDH5, RELL2, REPS1, REX1BD, REXO2, RFX8, RGL3, RGS19, RHOU, RIC8B, RICTOR, RIN3, RIPOR1, RLIG1, RMND1, RNF170, RNF181, RNF207, RNF214, RNF38, RNFT1, RNH1, ROBO3, RPAIN, RPL10A, RPL22, RPP14, RSPH9, RTKN, RUBCN, RUNX1T1, RUNX3, RWDD4, SAMD11, SAMD9L, SAP30BP, SCAF8, SCMH1, SCUBE3, SDF4, SDR39U1, SEC31B, SECISBP2, SEMA4G, SENP7, SERAC1, SETD5, SETMAR, SF1, SFXN2, SFXN4, SGCE, SGO1, SH2D5, SH3YL1, SHBG, SHMT2, SHOX2, SIM1, SIRT7, SLC16A5, SLC17A9, SLC22A15, SLC22A5, SLC25A17, SLC25A23, SLC2A11, SLC2A9, SLC30A6, SLC35D4, SLC38A6, SLC38A7, SLC39A13, SLC44A3, SLC50A1, SLC66A2, SLC9A5, SLCO2A1, SLFN11, SLFN12, SMARCA4, SMG7, SMYD2, SNRNP70, SNRPA1, SNRPN, SNX14, SNX15, SNX16, SOBP, SOD2, SORBS1, SP140L, SPAG7, SPAG9, SPATA18, SPATA6, SPEG, SPNS1, SPOP, SPRED3, SREBF1, SS18, SSX2IP, ST3GAL2, ST3GAL4, ST7, STAG2, STARD5, STAT6, STEAP1B, STEAP2, STK4, STRADA, SUB1, SUGP2, SUN1, SYCP2, SYNE1, SYNE2, SYNJ2, TACC2, TAF1A, TANGO2, TARBP1, TARBP2, TASOR2, TBC1D1, TBC1D5, TBCE, TBCEL, TBL1X, TBL1XR1, TCEA3, TCEAL3, TCEAL8, TDG, TEAD1, TEAD2, TECR, TEPSIN, TEX30, TFDP1, TFIP11, THAP5, THAP6, THEMIS2, THOC5, THYN1, TIAM2, TMBIM1, TMBIM6, TMCO4, TMEM106A, TMEM116, TMEM126B, TMEM131L, TMEM141, TMEM14C, TMEM161B, TMEM198, TMEM214, TMEM218, TMEM234, TMEM255B, TMEM259, TMEM44, TMEM91, TMX2, TNK2, TNPO3, TNRC6A, TNRC6C, TOP6BL, TOX2, TPD52L1, TPM1, TRA2A, TRA2B, TRAPPC2L, TRIM6, TRIM65, TRIM68, TRIQK, TRIT1, TRMT10B, TRMT2B, TRMT9B, TRMU, TRNT1, TRPC1, TRPM4, TRPS1, TRPT1, TRPV2, TSC22D2, TSLIG2, TSPAN31, TSPAN4, TTC31, TTYH3, TUBD1, TUSC3, TXNRD3, U2AF1L4, UBA52, UBE2D4, UBE2I, UBE2J2, UBOX5, UBXN6, ULK3, UNKL, UPF3A, URI1, USF2, USP28, USP36, USP37, USP39, USP45, USP53, USP54, UTP6, VRK3, WAC, WARS1, WASF1, WASHC3, WBP1, WDR35, WDR4, WDR62, WDR90, WDTC1, WRAP73, WSB1, XAF1, XPO1, XRCC3, XRRA1, YJU2B, YPEL4, ZBTB25, ZBTB35, ZC3H11A, ZC3H14, ZC3H18, ZC3H4, ZCCHC8, ZDHHC13, ZDHHC20, ZEB1, ZFAND4, ZFHX4, ZFY, ZGPAT, ZNF133, ZNF138, ZNF142, ZNF160, ZNF17, ZNF177, ZNF226, ZNF250, ZNF263, ZNF266, ZNF276, ZNF28, ZNF283, ZNF3, ZNF317, ZNF329, ZNF34, ZNF345, ZNF346, ZNF410, ZNF418, ZNF419, ZNF445, ZNF461, ZNF473, ZNF512, ZNF516, ZNF517, ZNF559, ZNF568, ZNF577, ZNF596, ZNF598, ZNF611, ZNF613, ZNF618, ZNF619, ZNF625, ZNF638, ZNF652, ZNF662, ZNF670, ZNF678, ZNF680, ZNF691, ZNF692, ZNF714, ZNF765, ZNF778, ZNF780B, ZNF793, ZNF821, ZNF827, ZNF839, ZNF92, ZNG1A, ZRANB2, ZRANB3, ZSCAN20, ZSCAN25, ZSCAN31, ZSCAN32, ZUP1, ZWINT

Column: 41598_2020_74540_MOESM4_ESM.xlsx-cluster2-Supplementary_Table_S3_List_of_AS_exons_of_each_sub-cluster_by_k-means_clustering_Cluster_2
Caption: addition, we obtained seven sub-clusters through k-means grouping. Seven sub-clusters were identified (Supplementary Fig. **S3**)  Supplementary Table S3
Genes (475): AAMDC, ABCC10, ABHD14B, ABHD17A, ABI1, ACADVL, ACBD4, ACIN1, ACTR3B, ADCY4, ADGRD1, ADGRG1, ADHFE1, ADPRM, AHI1, AKR1E2, AMBRA1, ANK2, ANKLE2, ANKMY1, ANKRD13B, ANKRD36C, ANXA2, AP1G2, AP4M1, AP5Z1, APBA1, APCDD1L, ARFGAP1, ARL13B, ARL4A, ARPC1B, ASIC1, ATAD3B, ATF7, ATP11A, ATP5F1C, ATP5MK, ATXN7L2, AXIN2, BAIAP2, BAX, BBIP1, BBOF1, BCAS3, BDH2, BEST1, BICD2, BRD1, C19orf12, C22orf15, C9orf72, CADPS2, CALCOCO1, CAMKK1, CANT1, CAPN7, CAPRIN2, CARD8, CARD9, CASK, CASP10, CAST, CCDC136, CCDC24, CCDC78, CCNJL, CD151, CD44, CDC42SE1, CDK11A, CDK16, CDK5RAP3, CELF2, CEMIP, CENPE, CEP295, CEP63, CERT1, CES4A, CFAP119, CHCHD4, CHTF18, CIB2, CIRBP, CLDND1, CLIP1, CLK4, COA1, COL16A1, COL4A5, COL5A1, COL6A3, COL7A1, COP1, COQ10A, COQ3, CPSF4, CREB3L4, CREB5, CREM, CRISPLD2, CRTC1, CRYZL1, CYBC1, CYP4V2, CYTH1, DCAF6, DCTD, DCTN1, DDIT3, DDO, DDX11, DDX39A, DECR2, DEF8, DENND4A, DGLUCY, DHX35, DICER1, DIS3, DMKN, DMTF1, DNAJC27, DNASE1, DNHD1, DNM1L, DPF1, DRAM2, DTYMK, DUS1L, E4F1, ECHDC2, EDC3, EIF4A2, ELAVL1, ENOSF1, EPB41L2, EPS8L1, ERBIN, EXOC2, EXOC3, EXOC7, EXOSC9, FAM114A2, FAM131B, FAM13B, FAM20A, FAM227B, FAM76B, FER, FGGY, FIP1L1, FNTA, FOLR3, GABRE, GALNT10, GALNT11, GALNT6, GATD1, GGT5, GLCE, GLS, GLT8D1, GMPR2, GOLT1B, GPS1, GRN, GUCD1, HDLBP, HEXD, HM13, HMGB1, HNRNPC, HNRNPDL, HNRNPH1, HPS4, HSF4, IDH3A, IFI44, IL17RC, IMPDH1, INPP5K, INVS, IP6K2, ISCU, ISOC2, ISYNA1, JMJD7-PLA2G4B, KAT5, KAT6A, KDM8, KIF22, KLC1, KLHL2, KRABD4, KRAS, KRT15, KSR1, KYAT1, L2HGDH, LARP4, LDAH, LETMD1, LIFR, LMF1, LRP8, LRRC45, LRRFIP2, LUZP1, LY6E, LYRM1, LYRM9, MACF1, MAN2A2, MAPK9, MBNL1, MECR, MED24, MEGF8, METTL17, METTL22, MGRN1, MIB2, MIF4GD, MIMS1, MITF, MKNK2, MMP24OS, MORF4L2, MPG, MPP3, MRC2, MRRF, MSTO1, MTCL1, MTMR3, MUTYH, MYO1B, NADSYN1, NAP1L4, NASP, NAT1, NAV3, NCK1, NCOR1, NDUFAF6, NDUFB2, NDUFC1, NEDD4L, NFASC, NFKBID, NICN1, NME4, NMRAL1, NOP56, NPHP1, NPHP4, NR1H3, NRP2, NSD2, NSL1, NUDT1, NUDT16L1, NUDT2, NXF1, OCRL, OFD1, OGA, OGG1, OPA1, OSBPL6, OSBPL7, OSER1, P3H1, P4HA2, PALS1, PAM16, PASK, PATZ1, PCGF3, PCMTD1, PCNX2, PCSK6, PCSK7, PDE4DIP, PDSS1, PER3, PEX1, PFKFB4, PGGHG, PHF6, PHKG2, PHLDB1, PICALM, PIKFYVE, PILRB, PKIG, PKM, PLA2G6, POC1B, PODNL1, POLD1, POLR2E, POLR2J3, POMZP3, PPFIA1, PPM1A, PPP1R13L, PPP1R21, PPP2R3B, PRKAR1A, PTGS1, PTK2, PTPN18, PTPRS, QTGAL, QTRT1, R3HDM1, RAB26, RAB28, RABGAP1L, RAD52, RAI14, RALGDS, RAP1B, RARG, RBM39, RBM42, RBSN, RCC1, RERE, REX1BD, RIMKLB, RIPOR1, RNASEK, RNF146, RNF185, RNF44, ROBO1, ROBO2, RPE, RPGR, RPS6KL1, RTN2, RXYLT1, S100A13, S100A4, SAMD14, SCRN2, SDCCAG8, SEC16A, SEC31B, SEPSECS, SERHL2, SERTAD3, SFI1, SFXN2, SGCE, SH2B1, SHISA5, SHMT2, SIRT2, SLC17A9, SLC25A14, SLC25A40, SLC36A1, SLC38A4, SLC3A2, SLC49A3, SLC4A3, SLC7A6, SLC8A1, SMARCD3, SMIM7, SNRNP70, SPATS2, SPATS2L, SREBF1, SRP9, SRRM1, SRSF11, SSC5D, ST6GALNAC4, STAG2, STARD9, STK11IP, STK16, STK36, SUN2, TACC1, TAF1D, TATDN2, TBX3, TCEA2, TCERG1, TERF2, TFDP2, TIA1, TIAL1, TKFC, TLE3, TM2D1, TM6SF1, TM9SF4, TMEM14C, TMEM150A, TMEM175, TMEM192, TMEM268, TMEM43, TMEM70, TNC, TNIK, TOM1, TOM1L1, TP53I11, TPM1, TPP2, TRIM16, TRIM32, TRIM66, TRPC1, TSC2, TSNAXIP1, TTC31, TTC7A, TUBGCP4, TYW5, UBE2I, UBE3A, UBL7, UBXN11, UGGT1, UMAD1, UPRT, USP13, USP21, VPS28, WARS1, WASF1, WDFY3, WDR27, XRRA1, YAF2, ZBTB35, ZC3H18, ZDHHC17, ZDHHC3, ZFAND6, ZFAT, ZNF107, ZNF121, ZNF135, ZNF138, ZNF155, ZNF160, ZNF180, ZNF195, ZNF211, ZNF304, ZNF333, ZNF383, ZNF415, ZNF417, ZNF438, ZNF490, ZNF547, ZNF573, ZNF611, ZNF667, ZNF7, ZNF706, ZNF83, ZNHIT1
